Paper: PMC12359042
Gene lists read by software from the paper's tables and supplementary files (Rummagene). Names were converted to human gene symbols, whatever the organism studied; row order is not kept.

Column: gkaf788.nxml-Table_1-Gene_name
Genes (32): ENO1, SCMH1, FN1, ACOT11, RUNX1T1, G3BP1, EIF4G2, YAP1, SLC3A2, MCM5, CSTF3, TBCB, ODC1, ABLIM1, NFIA, CPS1, GPRC5A, BAIAP2, TMED10, CSNK2A1, DCAF4, RPL17, EIF4G3, BLVRA, LYRM1, MT2A, MYC, TGFBR3, PPARA, ERCC1, KDELR2, SPTBN1
